Gene lists read by software from the paper's tables and supplementary files (Rummagene). Names were converted to human gene symbols, whatever the organism studied; row order is not kept.

Genes (29): ALLC RAF1 STAT3 POP5 GHR HOXB3 OPA3 SALL1 DNAJC22 MTOR PTGDR SOCS2 NDUFB7 HOXA13 JAK2 DSCAML1 GATA2 HOXD13 HOXD12 MRPS12 MSX1 NMBR USP35 GRB2 FOXF2 PIK3CD AKT2 SHC3 NRN1
Column: main.nxml-Table_1-Symbol

Paper: PMC10999695
